Paper: PMC4755142
Source: Rummagene, which extracts columns of genes from supplementary tables. Genes are given as human symbols even where the study used another organism, and not in the table's order.

Column: GCC-54-542-s001.docx-1-Gene
Caption: Supporting Information  Click here for additional data file
Genes (91): KLHDC8A FTCD PABPC1 DNAH12 NOX5 MTMR1 ZAN CDKN2C CAMTA1 AMPD2 KIAA1210 OR5H1 GPCPD1 SGO2 PROX1 CXCL13 NOTCH3 PHF19 GDPGP1 HDLBP OR6Q1 OR10Q1 VSIG4 PARP16 SPARCL1 TICRR WDR12 IL25 TAF1L HRAS RIC8A ANXA1 PLD1 AKAP8 NTF3 SMARCA5 LRIG2 SYNE2 ODAD2 HMOX1 SFRP2 NR2C2AP ASB11 MITF GRB10 CCDC34 MFSD6 AP3D1 TSC2 ARFGEF1 CD69 SYNE1 CCDC61 WDTC1 PHF10 E4F1 EPAS1 EPB41L4A MCTP2 FBLN2 TRPV6 ABCC8 CD5 TBC1D17 IMPACT GK5 ABCF2 MCHR1 GNB2 PHKG2 HOMER2 CKAP4 RIBC2 L3MBTL2 MACF1 VPS35L FAM171A2 MAL2 SULF1 ELOVL1 TANC2 CNNM2 RYR2 FBXO2 MYO6 CDHR2 EXOC6 USP54 BIRC6 MTMR14 TLN2

Column: GCC-54-542-s001.docx-3-Discovery_cohort_1
Caption: Supporting Information  Click here for additional data file
Genes (12): TAF1L MITF TSC2 PROX1 HRAS CDKN2C CAMTA1 RET L3MBTL2 WDTC1 EPAS1 E4F1
